Source: Rummagene, which extracts columns of genes from supplementary tables. Genes are given as human symbols even where the study used another organism, and not in the table's order.

Genes (9): APOE, CBLC, DNMT1, F2, KLHL29, NECTIN2, OR11A1, POR, SNX29
Column: 41525_2025_528_MOESM1_ESM.pdf-1-Unnamed_3; 41525_2025_528_MOESM1_ESM.pdf-1-Unnamed_7

Genes (9): APOE, CEP44, DNMT1, EHMT1, FAM163A, NECTIN2, NREP, POR, SNX29
Column: 41525_2025_528_MOESM1_ESM.pdf-1-Unnamed_11

Genes (8): ARHGAP15, CRYBB3, MAML2, NSG2, PACRG, PCSK9, PRPF38B, TBC1D4
Column: 41525_2025_528_MOESM1_ESM.pdf-2-CEP44

Genes (5): ALOX12B, GPC5, NECTIN2, NEGR1, PLXDC1
Column: 41525_2025_528_MOESM1_ESM.pdf-3-Unnamed_9

Genes (5): GPC5, MARCHF1, PLXDC1, SPAG16, TASOR
Column: 41525_2025_528_MOESM1_ESM.pdf-4--

Genes (5): GPC5, MARCHF1, MYH9, PLXDC1, SPAG16
Column: 41525_2025_528_MOESM1_ESM.pdf-4-SPAG16

Paper: PMC12638960
